Paper: PMC9479007
Source: Rummagene, which extracts columns of genes from supplementary tables. Genes are given as human symbols even where the study used another organism, and not in the table's order.

Column: DataSheet1.doc-1-Gene
Caption: Click here for additional data file
Genes (11): GBP5, CD3D, CD69, CIITA, CYBB, RGS1, GBP4, CD3G, HLA-DQA1, GAPDH, HLA-DMB
